Paper: PMC13814668
Source: Rummagene, which extracts columns of genes from supplementary tables. Genes are given as human symbols even where the study used another organism, and not in the table's order.

Column: mmc2.docx-0-Target_Protein; mmc5.xlsx-RSF_model_vimp-Supplementary_Table_4_Variable_Importance_of_Genes_Derived_from_the_Random_Survival_Forest_RSF_Component_of_the_LASSO_RSF_Model
Genes (10): CASP1, CD300LF, CTSB, GPR132, HLA-DQA1, PLCB2, RAC2, SIGLEC9, STAT6, TLR1

Column: mmc4.xlsx-Sheet1-site
Genes (256): ABI3, ADAM28, ANKRD22, AOAH, APBB1IP, APOBR, APOC2, ARHGAP15, ARHGAP25, ARHGAP27, ARHGAP30, ARHGAP4, ARHGAP9, ARL11, ATP8B4, B4GALT1, BCL2A1, BIN2, BLNK, BST2, BTK, C19orf38, C1orf162, C2, CACNA2D4, CARD6, CARD9, CASP1, CASP10, CCRL2, CD180, CD300A, CD300C, CD300LF, CD302, CD33, CD37, CD4, CD48, CD68, CD69, CD84, CD86, CEBPA, CIITA, CLEC4A, CLEC7A, CREG1, CSF1R, CSF2RA, CSF3R, CTSB, CTSS, CYFIP1, CYTIP, DAPP1, DEF6, DENND1C, DENND2D, DENND3, DOCK2, DOCK8, DOK3, DSE, EBI3, EPSTI1, EVI2B, FAM78A, FBP1, FCGR2A, FGD2, FGL2, FPR3, FTL, FUCA1, FUOM, GAB3, GAPT, GBGT1, GBP2, GIMAP4, GIMAP6, GMFG, GNGT2, GPR132, GPR160, GPR183, GPR34, GPR65, GPR84, GPSM3, GRN, GYPC, HAMP, HCK, HCLS1, HCST, HHEX, HLA-DOA, HLA-DQA1, HLA-DQB1, HLA-DRB5, HLA-E, HPGDS, IGSF6, IKZF1, IL10RA, IL12RB1, IL16, IL18, IL2RG, IL4I1, IL4R, INPP5D, IRF5, IRF8, ITGAL, ITGAM, ITGAX, JAK3, KCNK13, KCNK6, KCNQ1, LAIR1, LCP1, LCP2, LGALS9, LILRA1, LILRB1, LILRB2, LILRB4, LPAR5, LPAR6, LPCAT2, LRRC25, LST1, LY96, LYL1, LYN, LYZ, MAP3K8, MGAT1, MILR1, MKNK1, MLKL, MNDA, MOB3C, MS4A4A, MS4A6A, MS4A7, MSR1, MYO1F, MYO1G, NABP1, NCF1, NCF2, NCKAP1L, NFATC2, NPC2, OSTF1, P2RX4, PARVG, PIK3AP1, PIK3CD, PIK3R5, PILRA, PLBD1, PLCB2, PLEKHO2, PRAM1, PTAFR, PTGER4, PTGS1, PTPN7, PTPRC, PYCARD, RAC2, RASAL3, RBM47, RCSD1, RGS10, RGS18, RHBDF2, RHOH, RILPL2, RIPK3, RNASE2, RNASE6, RNASET2, RNF144B, RNF149, RUNX2, SAMSN1, SAT1, SCIMP, SCIN, SCPEP1, SH2B3, SH3TC1, SIGLEC10, SIGLEC7, SIGLEC9, SIPA1, SLA, SLAMF8, SLC11A1, SLC15A3, SLC2A5, SLC37A2, SLC7A7, SLCO2B1, SNX20, SOAT1, SP100, SP140, SPINT1, SPN, SRGN, ST14, STAB1, STAC3, STAT5A, STAT6, STX11, STXBP2, SUSD3, SYK, SYTL3, TASL, TBXAS1, TCIRG1, TFEC, TGFBR2, THEMIS2, TIPE2, TLR1, TLR2, TLR3, TLR5, TLR6, TLR7, TMC8, TMEM106A, TMEM119, TMEM176B, TNFRSF1B, TRAF3IP3, TRIM22, TRIM38, TTC7A, TYMP, UNC93B1, VAMP8, VAV1, WAS, WDFY4
